Paper: PMC12257493
Gene lists read by software from the paper's tables and supplementary files (Rummagene). Names were converted to human gene symbols, whatever the organism studied; row order is not kept.

Column: supplementary_table_1-17.xlsx-Supplementary_Table_12-Supplementary_Table_12_List_of_differentially_expressed_genes_and_differentially_methylated_probes
Genes (49): CNBP STXBP3 BRPF3 MYL12B ACSL3 RIF1 TMBIM6 ITSN2 WIF1 MCRIP2 NOLC1 OSBPL9 LRRC59 CCT8 UBE2E3 PPCS ADAT2 GSTM3 KRTCAP3 RABEP1 LEO1 ZDHHC17 DNAJB6 REDIC1 MRPS14 SLC35E3 ZFAND2A SACM1L RAB11A METTL5 ALX1 CBLB MT-ND2 ASNSD1 VPS13C PDE6D CYREN PIK3C2G MNAT1 CS THAP9 LMO3 RCHY1 ECT2 GON7 CEP43 NDUFA13 RAB7A TTF2

Column: supplementary_table_1-17.xlsx-Supplementary_Table_15-Supplementary_Table_15_List_of_Genes_Exclusively_Differentially_Expressed_between_VV_and_IVM_MII_Oocytes
Genes (553): DNAJC11 TTC3 BACE2 CHN1 SLC25A44 MAP2K3 NVL TMEM213 PAPPA2 COL6A6 PRTG PEAK1 FBXO40 VIP ADAR PTMA MLN PPP4R4 CILK1 RAB25 KNG1 CHST7 TLN2 PIGL RALBP1 TTC4 LETMD1 MTHFR SATB2 CFAP57 NPL SASH1 RRP1 COLEC12 SLC18B1 EPS15 TNS2 RPS15A FEM1B WDR7 HACD3 IPO9 WWTR1 ZNF713 SRSF4 RBM14 HBS1L MANSC1 PRORP CEP19 ATXN1 NSL1 LCOR RNF4 SLC4A2 EPB41L4A CSRNP2 NICN1 KLHDC9 ZBTB38 COPZ1 SHMT2 DHX36 BTRC BMP15 SLC35B1 ELP2 PPP1R12B CDCA5 PLAAT1 G3BP2 FOXI3 EEF1B2 DCUN1D4 CHCHD3 RBBP4 MT-CO2 FBXO7 CFL2 GDI1 CMYA5 ARHGAP44 MYOM1 SLC7A8 YAE1 ABHD3 NXN HIRIP3 UBE3C PYCR2 RBMX TEDC2 ZNF598 MRPL37 BAG6 ABCA3 GRK2 FRMD5 ZNF384 CAPZA1 ZDHHC24 SLC35G2 XRCC6 NAPG EIF5A2 POC1A AKR1A1 LDB1 UBE2A RNF5 GABARAPL1 NAP1L1 PIP4P1 CPEB3 SNUPN UTRN LAMP3 ARMC8 DNAAF2 PRSS27 ATG9A PLXNA1 ASB8 NENF BTK E2F3 PACC1 DAZAP2 MMGT1 RPA1 CCL1 LAMTOR3 DHX15 NUDT11 MDGA1 TMEM185A UPF3B CTTNBP2NL SLC6A11 AHI1 HERC2 ENO1 TBC1D14 PCP4L1 CLASP1 BMP6 TBCK CRTC2 REXO5 PHF1 TIGD2 USP5 PTTG1IP ANKRD44 TAX1BP1 CEP135 STEAP2 SCYL3 CBR1 ZBTB8A MFN2 FAM117A ZMIZ2 PRKCH CYB5R3 FKBP4 GGA1 TPST1 DCAF1 CLSTN1 ARHGEF16 KIAA2013 UMPS ABCB8 SLC30A9 NCBP3 FXR1 KDM1A VARS2 SRP72 DPH2 FMR1NB RBM5 MECP2 VAMP3 RBM4 GPKOW TULP3 RNF8 USP13 VPS52 ATXN7L2 ILDR2 SRPRB SMC1A TBC1D9B HSPB1 NCKAP5 SNX17 TAF9B ALKBH5 CDIP1 MOGAT1 PRKG1 TBC1D10B TOM1 HASPIN SLC29A4 SYNJ2 PMS1 PNPLA1 RBM15B CCL3 RBM33 FKBP5 UBASH3A SPEN INO80E PPM1D ADH4 CAMK2D TOMM7 GRIP1 NCKIPSD CEP83 RTP1 TBC1D24 KLHL8 H1-1 IPO13 NDUFA3 ELAVL4 ESYT2 POLR3C RBPJ ECI2 ADGRA3 MCM3 FGD6 RACGAP1 ACLY SEPTIN6 TRIM59 SKOR2 CACYBP GATA2 NES SQOR METTL8 DDX39B USP15 LYSMD1 ZNF174 PIGX IDS CLCN5 HIBCH ART3 SPAG7 COG7 CCDC68 GAK KPNA6 BLOC1S2 ILRUN XRCC2 LRRC58 DDX56 CACNA2D2 OGA ATF7 CXCL9 SLC10A3 SH3BP1 ZDHHC3 CC2D1B FBXO6 HS3ST2 CENPQ SLC25A24 ZBTB2 PRKAR2A MT-ND1 B3GNT2 GINM1 METTL18 SUPT6H GRSF1 HELB ZNF689 RAPGEF3 B4GALNT3 WDR46 SZRD1 RNF128 PITPNA TAFA2 POLM BLTP3B PDXP LSG1 BPHL DVL3 ZNF668 FKBP8 KLHL21 SEPTIN1 CDK16 KRT8 RMP64 SYN3 IRF2BP1 CMKLR2 TEAD3 LRRIQ1 TRIM37 TDP2 FUCA1 TCL1A CNIH1 MYO19 TCEAL8 TBC1D22B TDRKH KCNC3 VPS13D SPPL2A PSMC6 UBR4 TACC3 F2RL1 SERP1 RAP1B NEMP1 DUSP19 HAUS7 FLOT2 WDR41 MCCC1 GRIN2A GFPT1 TMEM185B TMCC3 TIAM1 HLTF PLA2G4A SRRM2 B4GALT3 STXBP5L CCNA2 MBD1 ATG4A STAP1 GALK2 AKAP1 HMGN4 ARFGEF3 MOV10 TOP3A NEMF ARHGAP17 RPL29 YTHDF2 AASDH KCMF1 MIA2 ALAS2 NFE2L1 IP6K2 ADAP1 USP19 PNPLA2 TANK ANAPC4 ZNF655 ZNF771 XKRX VEZF1 MKLN1 SLC25A14 ZNF862 COCH SESTD1 ZNF207 MYCBPAP PYGO1 PRKCG TMEM50B TIPRL USO1 PSMA8 PA2G4 SYNRG SELENOT MT-ATP6 NAB1 ZBTB37 MORF4L2 HIPK2 FXR2 CYP26A1 LRCH4 RAB1A IKBIP LDHB TP53BP2 CELSR3 HDAC11 GLI2 MEI1 MST1R MRS2 LRRC52 MT-CO3 CAPZB MUC13 DDX20 SNX14 REPS1 SLC61A1 PDZD9 DMAP1 LTBR FAM162A VMA21 CERKL DAXX LRR1 MIMS1 ACVR1B TMEM14A MYCL ZNF236 GPR173 CYP20A1 PSD4 MATN3 RELA SUCO RBBP8 UBE2G1 SOAT1 LRFN5 WDR91 LMLN MAIP1 FERMT2 PPEF2 TOM1L2 DECR2 KCTD17 SNX1 ARIH1 GGA2 USP14 RSL24D1 ELL CREG1 GATD1 CEP162 MAP4K5 LPAR2 ICA1L GPR61 UBN2 CPT2 LBR ALS2 EFNA1 ITGA4 EPG5 ERO1A PPT2 ZFHX2 RPS8 DNAJC14 PDE5A SYCP1 TMEM125 ZNF362 GOLPH3L FBXO48 EPHA4 RAPGEF4 TIMM22 SETD2 TMEM117 UNC93B1 NIPA2 KDM4A SLC48A1 ABRAXAS1 CAMTA2 PCNT SHC1 PCYOX1 PNKD HECTD1 WASL FBLIM1 PKP4 DRG2 RAB3GAP2 SCAF11 PDK1 AAK1 USP7 STK36 CLEC16A APOB NEMP2 PCTP HNRNPU PC MED12 ABCF1 CASR FRS2 POLDIP2 TBC1D2B ACTR1A NUP54 SCARB2 SGSM2 METTL25 NDUFS1 CCDC174 AP1AR ANXA2 CFAP210 RAD51C COL10A1 DOCK11 TTLL12 NRAS MTX2 TALDO1 BMPR2 IBSP MBD6 EXOSC9 COP1 SNX22 TMEM222 PDLIM5 YARS2 SMAD3 WDR75 RPL9 SLC30A7 RAB2B CBX1 TLR5

Column: supplementary_table_1-17.xlsx-Supplementary_Table_16-Supplementary_Table_16_List_of_Genes_Exclusively_Differentially_Expressed_between_VV_and_IVO_MII_Oocytes
Genes (260): CANX CAPN7 SEPHS2 SLC5A6 CFAP221 MSL2 CYB5A SENP3 ACAA2 MBOAT7 TRAK2 GPR161 DDR1 MRPL11 NSD2 UBL7 ROBO2 RTL9 GTSE1 HSPA13 SERPINE2 INSIG1 HSPBP1 CITED2 GNPTG YBEY PEX19 BIN2 PSEN2 NDUFB3 CUL3 ZNF292 RBFOX2 GSK3B GREB1L DEDD BRWD3 TRIM28 GCAT UBE2J2 CLDND1 PAFAH1B1 DUSP8 NFXL1 CCDC134 HES1 CBR3 TRHDE CEP290 RAD51D PDE8B KHDC4 TPT1 BTAF1 PACSIN2 GOLGB1 ACADVL SNX15 NAT14 RNF144B FAM50A DDX17 JTB GJA8 NEK11 TOMM22 SCYL2 FGD2 POLR2D TXNDC12 ZNF454 STK38L NUSAP1 KIF2C NDUFB2 MYLIP MEFV C18orf63 GABARAP PRRC2C HHEX ZNF518A ATAD5 UHMK1 PRKAG1 METTL4 ALG13 EFHD2 ZWINT CISD2 RHNO1 NT5C1A SPC25 KIF26B ARHGEF2 PNP MRPS25 ZNF551 MAEA RASA2 HYCC2 SHANK2 CCDC167 LRCH3 TTBK2 IMPA2 SLC38A11 NDE1 ZBTB33 WDR44 DPP3 BAIAP2L1 TAOK1 GALNT1 ZC3HAV1 SPDYC HAUS3 DNAAF10 XIAP ABT1 VBP1 ATXN10 EXOC5 CEP41 KAT5 FARSB ATP8A1 UBXN2A BMPR1B ZP3 RAB8B MAGI3 DCDC2 MIB1 LANCL1 RPS4X PLEKHG7 ERCC4 HRH1 SPAG9 THOC1 CDK17 SNX4 ARF1 OGT ZSCAN31 ZNF770 TTLL6 TBC1D7 COPG2 PPM1A DST ARPC5 RBM3 CFB SEPTIN1 DERA CDV3 USP39 SERAC1 SLC30A3 SLC19A1 NDC1 GMPS MTFR1L RNF2 RFC2 CORO1B CDC42BPA CP ADIPOR1 CERT1 FAM171B SCN9A PAK2 PARK7 CCNT2 TRMU DENND11 ACOT11 FEM1C ZNF691 SLF2 ADCK2 QDPR BCL7B TRIM50 SRRM3 LEMD3 MAN1C1 NELFA BBX SERPINB5 PLA2G4F TFB1M RAD52 TMX3 B4GAT1 ROCK1 PID1 ETFRF1 METTL26 CAND1 AGFG1 PAGR1 SRGAP1 H1-0 SYNE1 PAX9 DPCD TDRD5 CFL1 ZFPL1 DTNBP1 ISY1 TSPAN31 HMGN1 CLSTN3 PRUNE1 ATF6 MBTD1 AZIN2 UBL4A PGAP1 PPP2R1A PSMG4 STXBP4 MRPS22 SMCR8 ETV6 CPSF4 EAPP BTBD19 TEFM BRWD1 MCM2 EEIG2 CNPY2 SENP1 BAG2 IFT20 AKT1S1 NPHP3 CTDNEP1 LATS1 CMPK1 ADGRB2 DENND2A GNB5 APC HMCES HEATR5A MOV10L1 TUBA1C PYM1 TUBB2B L3MBTL3 PLA2G4D RRN3 ZNF641

Column: supplementary_table_1-17.xlsx-Supplementary_Table_17-Unnamed_2
Genes (793): HSPD1 CBY1 AMD1 ACSL4 NUP205 NEDD9 RBM17 GADD45A DCAF8 BRK1 SLC27A1 ANKRD28 FST MRPL44 UTRN HSPB1 TEFM MRPL15 MT-ATP6 SEPTIN4 SPRY2 TBC1D1 ERP27 CRABP2 ST13 PTGDS ATG4C ODC1 GFPT2 RIMKLA RIN2 XAF1 MBNL1 ZFR GYPC MOCS1 CASP9 RRAGB KIT FILIP1 ENOPH1 TRIM13 MX2 DAPK3 OLFML2B GREB1 BPNT1 TSC22D2 ATP11C FUOM IFITM1 SLC31A2 BPGM LMNA RBBP8 ASB9 CLGN ADD3 SPEN IER3 YPEL5 CLIC4 PSME4 PMEPA1 THOC6 DNAAF10 PARP8 CYB5A SLC20A2 PRSS35 USP53 DUSP1 MT-ND5 RAB12 TGFBR3 UCHL1 CDC42SE2 DTWD1 ITGA4 IER3IP1 GCLM GCSH INHBA LXN CYRIA CYCS STBD1 RAB18 SSR3 TMED2 ADSS2 MAOA MVK IGSF3 UPF2 MLLT11 STAT3 PDK4 FNDC3A UFM1 SEH1L GRB14 WLS PARP9 PIK3CA CETN3 TIMP2 CPM ACVR1 RPL5 TLK2 EIF1 SPSB1 PALLD IFI16 HSPA1A TP53INP1 ACSS3 PSME1 MRPL43 LEO1 UAP1 RESF1 SLC20A1 RCN1 GSTA2 SLC2A3 HERC3 PHLDA1 HERC6 PPP1R12A KITLG CST6 DNAJB11 COXFA4L2 EXOSC9 MAP1LC3A SNX4 GLRX PEX7 ERGIC1 RAB27B SCN10A EFL1 NDC80 PTPRM TXNDC17 RCAN1 WASF1 CCDC32 EMP2 BMP2 CDH17 ITPR1 LPL TM4SF1 PDCD2 ZBED5 MT-ND4L KCNK3 PELI1 STT3B NAV2 CWF19L1 ANO3 PEG10 PLAC8 SMARCAD1 FRMD8 ARF4 CARD19 SLC38A5 CITED1 PLCG1 PGK1 CDC50A MT-ND6 PCIF1 CDC16 CSNK1A1 FAM171B TAP2 LSM8 RPRD1A PDIA3 ADM PDLIM3 CDH1 TMED7 ARHGAP10 MT-CO1 ATRAID LAMB1 ITGAV CALU AMACR CBX1 MMP9 PDK1 MAPKAPK3 POSTN ORMDL3 MRPS31 GPATCH11 EGR1 PRKD1 SPAG9 MT-ND4 HINFP DPY19L1 NDUFB2 ARID5B HSPA5 DDAH1 SLC3A2 EXT2 BMPR1B TOB1 AGO1 AHNAK MCMBP EPSTI1 AKAP4 SUPT4H1 EFCAB7 PABPC1 FASN CPXM1 TMF1 ARHGAP18 IRF2BP2 HTRA2 ACADM XCL1 TNC H2AZ1 FTSJ1 TSC22D4 ADAMTS9 PRPF19 BAMBI MCTS1 WDR74 CUL3 GTF3C2 ADCYAP1 TMEM176A DNAJC19 MPHOSPH10 SORBS2 KANK2 FAM174A IPO8 FRRS1 TANK APP TIMM23 LAMTOR3 ST6GALNAC4 PLAUR MKX BTG2 PLA2G7 FAM162A PRDX6 MRPS11 KIF2A C1QTNF6 ALAS1 LDHA GFRA1 PTRH2 MELTF MT-ND2 SAR1A PTGES MRPL47 TAP1 PARP14 WDR12 TIMELESS ZFP36 ING4 LOXL4 FOXP4 ZNF484 PRR13 SRSF7 CLMN KYAT3 GABARAPL2 STARD7 XBP1 SNX24 MTF2 MXRA5 SDC4 F2RL1 HIRIP3 TBC1D15 ANKH RDX SERF2 SNAP25 GALNT16 CLYBL SELENOK LDLRAD3 AIF1L JKAMP ATP1A2 PDK3 MEST RPN2 PHLDB3 CCN1 IDH1 SYT4 SAT1 OCRL PRRC2C ZMYND11 TFG FBLN1 PICALM NR5A2 SLC16A12 CAV1 TPM4 BUD23 RUNX2 CMBL NHSL1 ARFGAP3 NR2F1 TRIB1 MT-ND3 DNAJB4 NUDT7 P4HA3 LMO7 KALRN PDIA6 GTPBP10 RABGEF1 PRKAG1 KATNBL1 BORCS5 GALNT7 IFRD1 TBC1D8 FADS2 PCOLCE2 TMEM176B COQ10B NIBAN1 TPM2 OPTN IGFBP5 PRRC1 ETF1 P4HB PLPP7 MRAS ITPKB PXMP2 CMTM8 EIF4EBP1 PTGS2 TIA1 IFIH1 MPHOSPH6 FSHR B3GNT2 RPP38 ROR1 ITGB3 CCSER2 FAM8A1 HERPUD1 INTS9 SMARCA5 PHLDB1 EIF2AK2 MXRA7 NEDD1 TRIM8 FAIM USB1 COL1A1 TTC4 CSDC2 SPARCL1 BEX5 TMOD1 RETREG1 CYBC1 RDH10 SPTLC2 MAP3K5 NOP16 PAX8 PYCR2 ADCY6 CXCR4 FEZ2 ZDHHC2 ARHGAP20 CRIP1 FRA10AC1 GBGT1 PHKA2 CAND1 NFATC2IP TLL2 SESTD1 EMID1 AXL BLVRA CYP19A1 CEBPD MRPS18C PRKAR2B ACTL6A CANX LMAN1 ADIPOR2 PAPOLA CA2 GBA2 KLHL5 TSFM RGN MT-CYB A4GALT DYNLT2B MANBAL MAP3K1 CORO1C TM9SF2 DNAJC3 LRIG1 SRGAP1 PIAS3 DCTN3 CFAP20 CHMP5 MYO1B TFAM PIGC KLF6 CPSF2 PSMB8 FBXO11 UBC ITPK1 EEF1E1 SCO1 TNFAIP6 CCDC86 MTERF4 ARSB KPNA1 GPX7 ARSJ CD83 SMYD2 TNFRSF21 MAFF APEX2 SLC15A4 GNL3L MT-CO3 DPM3 BANK1 SRSF3 DIP2C VMP1 EIF2B3 VNN2 AHSG RNF19B MEX3C DCTPP1 MDK SUSD4 GPATCH4 CRELD2 LMCD1 WRAP53 PTEN NR4A1 DCPH1 PSMB9 PTPN5 METTL3 FOXP1 SIRT1 FNDC4 TSKU NR5A1 SUCLA2 TMEM200A FBXL3 RETREG2 METRNL GPX3 CNOT6 IFI6 EEF2K CD59 THBS2 IL4R FLII SGMS2 TBC1D4 MIA3 TLE3 HAT1 F2RL2 CIAO1 N4BP2 GSTA5 CAV2 STON1 MT-ND1 H2BC5 FAT1 PPIB MT-ATP8 P4HA2 RBM24 ADAM9 MTAP AAGAB KDELR3 ATG3 ZFAND2A MFSD1 RPA3 SIPA1L1 SMC5 APPL1 MAP1LC3C FOSB CDC42BPB EPHA7 CTPS1 CRISPLD2 VCAM1 PTX3 CRELD1 RCHY1 DCAF12 HMOX2 PEX11A JMJD1C EZR SLC44A2 LRP12 PDLIM1 RBM7 PLSCR2 RBKS FN1 UIMC1 MT-CO2 RFX7 PEG3 CCNT2 HSP90B1 GSPT2 HDHD2 JUN PDP1 SCARB1 TXNDC9 EIF2AK3 PARP12 TRIM5 VIM TGM2 RASGEF1B VMA12 ZBP1 TENT5A COL6A2 RPA2 FXYD6 ATP2A2 SMARCA1 MGST3 CCDC51 FIBIN AGRN RIOK3 RAB28 UBLCP1 PIR PPP1R15A ANP32B GFRA2 IFI35 MITD1 TSPAN13 ETHE1 ETV1 RGS2 GSN COL4A1 S100A2 CARMIL1 OSGEPL1 CWF19L2 CRTAP MAN2A1 WDR44 PRSS12 PC ABHD12 HIF1A NUDCD1 ATF6 NDRG2 FDFT1 UBE2L6 PKP2 PDGFC BMP1 CD9 ITGA2 TRMT10C SLC7A6OS NDUFB11 GMPS CYP11A1 MLF1 CLDN11 ACBD3 RBM14 SLC35G1 MDFIC PLEKHG1 RBCK1 SERPINA5 HNRNPU ACSF2 TNFSF18 OLR1 ADGRG1 CD58 RNF113A PDIA5 SERPINE2 SNAI2 RIPK2 CD74 MMD PROS1 TTC27 SPTY2D1 F2R STK38L PPM1K ZNF576 CAMKK2 TRIM21 CCND2 ROGDI HMGB3 MFHAS1 RWDD4 FBXO8 PTPN2 TSLIG1 CCNL1 NES SAXO2 GJC1 LYAR HYOU1 IFI44L TMEM33 PABPC4 MTX2 HSD17B11 LGALS3 ENO1 CSTF1 ISCA1 FAM114A1 FADS1 INPP5F SLC16A3 GSTA1 CPD PAK2 HMGA1 TRIP10 ANKRD1 FDX1 C1QTNF1 NRP1 B3GALNT2 ANO6 SUSD5 TMIE SART3 AAAS RYK MCM3AP EXOSC8 MMP16 THOC3 ENC1 SRP14 LOXL3 MRO DKK3 SCG2 LDLRAP1 VNN1 CKS2 C4A ARRDC3 FOS RBM47 ATF3 PRPF39 NFIA COTL1 NUCB2 VCL PLA2G4A SMIM12 RPS6KA3 FOSL2 DTX3L TRAPPC4 SCN2A TGFB2 LVRN GART B2M PLOD1 PALS2 GOLPH3 CSRNP1 SCD TMEM165 SEMA6A LAMB2 ERI1 CDK7 SLC25A39 INHA DCN AURKB CHD6 DHX16 ADAMTS1 RAB30 GFM1 PFKL AMIGO2 ANAPC7 TPST2 C12orf76 COLGALT1 DAPP1 HYAL2 OAF ZNF711 SUCNR1 SLMAP HARS1 DNAJB9 STAT4 MRPS12 MVP CCL2 CREBRF CD164 ANKRD46 ZNF106 TMED10 PORCN TMEM135 TP53 CASP3 FAM234A PALMD REPIN1
